Gene lists read by software from the paper's tables and supplementary files (Rummagene). Names were converted to human gene symbols, whatever the organism studied; row order is not kept.

Genes (13): C10orf120, TACC2, AP2A2, PLEKHA1, FBXW12, RNF43, FAM24B, HYAL3, MUC6, ARMS2, IRF4, MYOM2, TMED5
Column: elife-32340-fig1-data2.xlsx-Feuil1-Gene
Caption: 263 genes identified 54 heterozygous non-synonymous coding variants common to all four WD patients (**Figure 1—source data 2**)  Non-synonymous variants within the linkage regions found in WES data from patients

Genes (147): GRN, PSMB3, ITGAX, TNFSF15, EIF3J, ECH1, BRK1, ALAS1, PFDN2, ATF5, MT2A, BTG2, CXCL8, HEXA, PARP4, GBP4, TNFAIP6, ANKRD22, CHI3L1, MT1X, MT1G, IER3, IL1A, PSAP, COXFA4L3, JUNB, SLAMF7, MTF1, IDO1, CCL4, ADAMDEC1, TNFAIP3, ZNF267, H3-3B, CLEC5A, CXCL9, IL23A, TAP1, CTSD, ADGRE2, SLAMF8, WARS1, CXCL5, SERPINB2, HSPA9, CD99, CD274, FYB1, KYNU, PLEK, PLAUR, IFNG, H1-4, RASA4B, HEXB, PLA2G7, B4GALT5, LYN, BCAP31, HMOX1, MCOLN1, MT1H, GBP1, MRC1, INHBA, CCL4L2, NAMPT, CD68, CCL8, CCL3L3, FCN1, OC90, VPS52, GBP5, A2M, TYROBP, FUCA1, SMS, PSMA2, S100A9, H3C11, STAT1, CXCL2, ATP6V0C, EREG, IFI30, GBP2, HSPA1A, KCTD12, TXN, MPP1, CALHM6, MYOF, CD163, CD180, CD83, CCR7, CCL22, HSP90B1, CXCL16, PTGS2, MT1F, BLVRB, APLP2, CAPNS1, FPR3, SQOR, IL3RA, APOC1, IL7R, CST3, CXCL10, H2AC19, HSD11B1, AIF1, C1orf162, KMT2C, CALR, COTL1, MMP9, HLA-DQA1, PDCD6IP, CSF1R, CCL1, MERTK, SLC7A11, MAFB, NTAN1, CTSA, TRIM25, NBPF20, TNF, IL1RN, IL1B, BIRC3, NCF2, LY86, SYNGR2, IRF1, HAMP, NFKBIA, RASA4, GLIPR1, LGMN, GPNMB, RNASE6, NAIP
Column: elife-32340-fig6-data1.xlsx-Feuil1-Genes
Caption: we found that 402 transcripts from 193 unique genes were responsive to BCG infection (**Figure 6—source data 1**)  Differentially expressed (DE) genes found to be responsive to BCG in homozygous WT subjects using the criteria described in the Materials and methods section.Genes are grouped by up- or down- regulation and ranked in alphabetical order

Paper: PMC5915175
